Paper: PMC6224316
Gene lists read by software from the paper's tables and supplementary files (Rummagene). Names were converted to human gene symbols, whatever the organism studied; row order is not kept.

Column: v1.xml-Table-Gene
Genes (8): BRCA1, BRCA2, IDH1, IDH2, KRAS, NF1, NRAS, PTEN
